Gene lists read by software from the paper's tables and supplementary files (Rummagene). Names were converted to human gene symbols, whatever the organism studied; row order is not kept.

Genes (5): STAT3 EGFR CBL PTK2B MET
Column: pcbi.1006192.s029.docx-0-Hugo_Symbol
Caption: from variation in expression levels of the network nodes rather than point mutation events (**S6 Table**)  Reported mutations related to the EGFR-PYK2-cMET network within the discovery patient cohort.Out of 108 TNBC patients with available mutation information, we identified 10 patients who have reported mutations in any of the network nodes. Specifically, four patients contain EGFR mutations, two contain PYK2 mutations, another two contain STAT3 mutations, and Met and Cbl mutation were found in one single patient. The most common mutation types are SNP. However, searching for these mutations in the COSMIC mutation catalogue (http://cancer.sanger.ac.uk/cosmic), the most comprehensive mutation database currently available, we found mostly no functional effects (i.e. GOF or LOF) reported for these genetic changes, except that STAT3 H410R (indicated by an asterisk) is associated with induction of STAT3 phosphorylation and SOCS3, CCL2, JUNB and BCL3 upregulation in large granular lymphocyte (LGL) leukemia [61]. Therefore, within the EGFR-PYK2-cMET network, the majority of the considered TNBC patients displayed no functionally significant mutation events. Rather, the heterogeneity of the patient landscape primarily comes from alteration in expression levels.(DOCX)  Click here for additional data file

Paper: PMC6007894
